Source: Rummagene, which extracts columns of genes from supplementary tables. Genes are given as human symbols even where the study used another organism, and not in the table's order.

Genes (9): CD19, CD200, CD24, CD27, CD274, CD38, CD84, CD86, PDCD1LG2
Column: v1.xml-TABLE_3-Panel_3

Genes (8): CD19, CD24, CD27, CD38, CD40, CD80, CD83, PDCD1LG2
Column: v1.xml-TABLE_3-Unnamed_5

Genes (5): CD14, CD19, FCGR3B, NCAM1, PTPRC
Column: v1.xml-TABLE_3-Unnamed_9

Paper: PMC13587114
